Paper: PMC10691213
Source: Rummagene, which extracts columns of genes from supplementary tables. Genes are given as human symbols even where the study used another organism, and not in the table's order.

Column: pnas.2316599120.sd06.xlsx-Sheet1-Dataset_S6_D-peptide_IC50_values_from_competitive_inhibition_kinase_assays
Genes (36): AEBP1, ANAPC5, ARHGEF2, ASXL2, ATOSB, ATP8B1, CFAP54, DISC1, ELK1, FAAP100, G2E3, GAB1, GLB1L3, GPATCH2, ISG20, KLC2, KMT2C, L3MBTL3, MAP2K1, MAP2K2, MAP2K6, MGA, MIDEAS, MLXIPL, POLR3C, PRAME, PSME4, PTPN5, PTPRE, SETD1B, SMARCD1, TACC1, TBX2, TRERF1, ZBED6, ZNF675
